Gene lists read by software from the paper's tables and supplementary files (Rummagene). Names were converted to human gene symbols, whatever the organism studied; row order is not kept.

Genes (29): CXCR1 SVIL PACSIN2 ZNF608 NDEL1 LYVE1 NRBF2 THBD TNFRSF10C REPS2 CCNJL CHRNA10 UIMC1 IRAG1 TREML2 MAK HECW2 RGS2 TREM1 VPS37C CMTM2 RTN3 CXCL16 CXCR2 OSBPL1A MYO7B PPM1D PPP4R1 SLC15A4
Column: EMIDDT-26-E18715303375487_SD1.pdf-0-Gene

Genes (39): HTATSF1 PHLPP1 BCL2L11 DGAT2 FAM53C ARHGAP26 KIF13A CFAP92 N4BP1 ARHGEF40 MAML3 ECE1 DAZAP1 RFX2 GLT1D1 SLC5A9 TECPR2 CEP19 RNF24 AREL1 CFAP58 HNRNPA2B1 SLC8A1 SIRPB2 NIBAN1 EXTL3 LOC124900275 M6PR IRF2BPL CPQ RAB36 NUMB H2BC4 STS SUPT7L SCN1B NFIL3 SLC31A2 LRRC4
Column: EMIDDT-26-E18715303375487_SD1.pdf-1-MAP2K4

Genes (37): LYN INHBB GAB2 CAPN2 INPP5A ABHD5 CRACDL PHC2 USP32 CDKL5 SLC22A1 ARHGAP24 CDC123 CHST15 HNRNPD DNTTIP1 IL13RA1 ARHGEF6 REM2 NXF1 TRIB1 CDK5R1 COA4 OSBPL2 GAB1 FOSL2 HAL PIGM GRSF1 CALM1 PYGM HNRNPM ENTPD1 ANTXR2 SERBP1 LOC124905743 THOC5
Column: EMIDDT-26-E18715303375487_SD1.pdf-2-FCGR3B

Genes (41): DDX1 ABHD4 FOS NUCLEOLIN SRSF3 RBM19 NAP1L4 AP5B1 PELI2 PHF21A CASP5 AQP9 CENPV NLRP6 TSEN34 OTX1 IRF2BP2 PSEN1 PRDM8 XPO6 KIAA0040 TIRAP ZNF487 HSPA9 TNFRSF9 EWSR1 HNRNPA3 MANSC1 RRAGC DUSP1 C3orf62 LRRC8C SFPQ SLC25A44 CNTNAP3 UBE2R2 KCNJ2 B9D2 ETS2 MTFMT NUAK2
Column: EMIDDT-26-E18715303375487_SD1.pdf-3-TMCC3

Genes (41): KDM4B CTBS NECAB2 PDK3 CD59 KDM6B MINDY1 SIRPB1 MARK2 ELF2 HNRNPA1 GOSR2 CAPRIN1 SPATA6 SLPI TMEM121B TARDBP MGAM LRP10 KIF27 GTPBP4 POLR2C IL1B BRCA1 BEST1 CXCL1 GNG5B HSPA8 PPP1R3B FCGR2A EEF1A1 MBOAT2 BICDL1 GMPS ARHGAP15 PPCDC TRIM44 MAP3K5 AP2B1 ITPRIP KIAA0825
Column: EMIDDT-26-E18715303375487_SD1.pdf-4-TIAM2

Genes (39): ZNF512 TAF12 RBBP4 TMPO LRRC58 CHIC2 HSP90AB1 PRDM5 BASP1 ZNF552 MAP3K8 ING3 LENG8 SPATA2 ILF3 DENND10 SLA TFEB ASPRV1 GMPR2 ERAP1 GIMAP7 METTL17 PADI2 MAEA AAK1 ARID3B RPL7L1 TLR1 CTBP2 GPR27 YIPF1 SET RALGAPA2 PDZD8 TNFSF14 EIF5B LSMEM1 ORM1
Column: EMIDDT-26-E18715303375487_SD1.pdf-5-GART

Genes (40): PSENEN AK2 NUP43 STARD7 RALB PLAU MAP3K3 TMEM185B IRS2 PFKFB4 RILPL1 NSMCE3 SPN TMC8 PPP1CC ZNF18 DOK4 NUCKS1 SEC31B CNOT9 TLR6 ZFYVE1 GNL3 CLEC4A ACOX1 TMED10 TMEM43 TRAF3IP3 GABARAPL1 PRP4K DDX39B CSRNP1 TMEM216 SELENOH GIMAP6 UBE2G2 CDC25B KREMEN1 CEACAM4 SH2B2
Column: EMIDDT-26-E18715303375487_SD1.pdf-6-THOC2

Genes (38): TBL1X VPS37B NECTIN1 TRA2B XKR8 KDM5B SLC9A8 FUBP1 FEZ2 PCTP RAB5A SNX5 P3H3 JAG1 TCERG1 TMEM11 LTBP2 ARL11 PLIN4 CEP250 NFATC2IP EYS TST ST3GAL4 MPHOSPH8 TNFRSF25 QTGAL ATP1A1 MAP3K4 LITAF TUBA1A CNOT2 PLXDC2 IFITM2 TTLL4 MTMR3 CYSTM1 CCT6A
Column: EMIDDT-26-E18715303375487_SD1.pdf-7-HRH2

Genes (41): WDR20 PTGES3 TLK2 HCAR2 NATD1 HNRNPDL ARRDC4 DEDD TIAL1 HSPA1L IFT56 LATS2 BIN3 HAPLN3 HNRNPL BIRC3 PCSK7 OSER1 SMIM3 PTMA ORAI3 DHX9 PLIN5 SLC22A4 ARF6 TNFRSF1A EGLN1 FAM174A IPO5 TLR8 SPRY3 PLEKHM3 PTP4A2 CCT4 BCORL1 EIF3J MED11 LRRK1 CACNG8 RMDN3 NONO
Column: EMIDDT-26-E18715303375487_SD1.pdf-8-TOP2B

Genes (41): GSK3B EFHC2 UBXN2B DHRS13 F2RL1 ALDH1A2 EVL SIPA1L2 DNMBP E2F3 SLC49A4 SRSF11 RNF144B SEMA4B CANT1 SF1 SKIC3 RANBP1 HNRNPH1 CANX CCT2 BAZ1B CAND1 RAN DDX21 ATP5F1A RRAGD ZNF586 RBM17 PLXNA2 SUGP2 SLC16A5 PRUNE1 ERGIC1 TGFA ATF6 LIMD1 OSGIN2 HIVEP1 TMEM88 RPL15
Column: EMIDDT-26-E18715303375487_SD1.pdf-9-PLXNC1

Genes (39): IKBKB EIF3A PPM1H METAP2 PAICS SLC22A14 KIAA0232 C5AR1 TXNRD1 LRG1 AGK TESK2 UBP1 TBC1D14 ZNF185 ZC3H7B LGALSL SUPT16H EIF4B RCC2 TIMP2 PPP1R15A ZNF746 KIAA0319 JPT1 CREBL2 S100A11 MAPRE3 ZC3H8 VDR ROPN1L KCTD2 COP1 SRSF2 MAGEH1 APOL3 RNF111 LRPPRC MLEC
Column: EMIDDT-26-E18715303375487_SD1.pdf-10-ZNF207

Genes (41): UQCRHL API5 NPM1 FKBP9 SEC31A ZBED11 SRSF6 RBM47 CNEP1R1 MARCKS TMLHE NEK6 ECHDC3 GLUD1 IL1R1 STX3 ELL ZBTB34 DHX34 PURA MTA2 RPL3 NNT ARL4C SBF2 TRIM9 G3BP1 MSRB3 PDS5A SSRP1 B4GALT5 CNTRL N4BP2L1 HNRNPR CHD3 FRAT1 PDHA1 KCTD21 PPP1R3D JADE1 IPO7
Column: EMIDDT-26-E18715303375487_SD1.pdf-11-SRSF7

Genes (41): RBMX MCUB SAMHD1 TUFT1 TMEM245 KIF3C ENGASE HSDL2 LUC7L3 TRIM14 QPCT SUSD6 MAP1LC3B MAT2A PITPNA SP140L CDA ST6GALNAC2 SRP72 TMEM234 DNAJC3 SNRNP70 EXOSC1 ACSS3 GOLGA7B CASP9 HBP1 C1RL FCAR ZNF467 AKIRIN2 DIS3L2 LPXN LAT SEPTIN2 DYNC1H1 JDP2 RABL2B PBLD TMEM138 RPL13A
Column: EMIDDT-26-E18715303375487_SD1.pdf-12-DOCK10

Genes (39): ALOX15 GPX3 RTN2 ZNF230 SLC22A15 NLRX1 BMS1 PHACTR4 COQ10B ZNF143 RBM26 TLE5 TOMM70 MLLT6 MSL1 PANX2 FUS TNRC6A ACTN1 TADA2B CRK PGLYRP1 PHF24 STK35 PLEKHG4 IL1RAP RCOR1 TRIM56 TCF7 SEPTIN6 C1orf226 ANAPC7 LMTK1 KCMF1 RFC2 SHROOM4 PKNOX1 DHRSX COG2
Column: EMIDDT-26-E18715303375487_SD1.pdf-13-CCT8

Genes (39): BTBD10 PEAK3 NOP58 LARP1 SLC15A3 UBE2B APH1B BCS1L ATP8B2 SDCBP RAB31 ZNF200 ETS1 DCAF4L1 CLP1 TESMIN HMG20A TRAF1 TTC27 SYNCRIP NFKBIA DENND2D HPN HAPSTR1 NCBP2 TTC17 KTN1 DNMT1 SH2B1 PUM3 HSPD1 PARP1 PPIA FAM174B ASPH CBX4 DYNC1LI1 IL23A SGPL1
Column: EMIDDT-26-E18715303375487_SD1.pdf-14-CCAR1

Genes (41): FRMD4B TPST1 NINJ2 GTF3A TFAP4 SDHAF2 NEK9 KDM4C RBM6 VMA12 ACP3 GATAD1 SIAH1 DHX40 ABCE1 ALPL INPP5E NOL8 TARBP1 CDC26 MCU STX11 ECHDC2 ARHGAP19 RABIF PTCD3 EFCAB14 ITM2A TPD52L2 MBTPS1 CDKN2D SYTL3 KLF5 GABBR1 DNAAF11 EIF2D MTREX DGKA UBE2D1 ANAPC5 ADCY7
Column: EMIDDT-26-E18715303375487_SD1.pdf-15-ZBTB40

Genes (42): CLEC4E FUT7 TSEN15 FYN CEBPD NSFL1C NOL6 ZNF319 SPON1 TPK1 ABITRAM PIP4P2 KATNIP DUSP18 GGA2 TPP2 SNORC IQSEC1 H3-3A RNF125 FLNA RNASEL ESYT2 NUMA1 CCND2 KAZN RAPGEF2 STT3B CHSY1 PLPP3 SF3B3 MYBPC3 NAP1L1 BUD31 NMNAT1 ESYT1 NPR2 ZNF706 RPUSD4 FBXO34 SFRP1 LAMA5
Column: EMIDDT-26-E18715303375487_SD1.pdf-16-SRRT

Genes (40): CCDC88C RPLP0 SNX11 MSRB1 DDIT3 IFNAR1 UQCC1 CAMKK1 FPR2 ZNF516 CINP XPOT EML4 GPR141 IL11RA ZFAND3 DDX27 RIC3 SMPD3 KDM4A LARS1 OLAH LIMK2 LMO4 PLCG1 TLE3 PDIA3 BRD7 BNIP3 LXN TRIQK SLC7A6 FAM131A IKBIP KLHDC4 ATF7IP2 LRFN1 DHX30 GBE1 MORC2
Column: EMIDDT-26-E18715303375487_SD1.pdf-17-IL7R

Genes (38): KLHL18 RPS23 TIPE2 MIDN RAB3D FASTKD2 DARS1 EZR TMPPE HTRA1 IDH3A RAI2 PDCD11 ZNF687 TSLIG3B UBTF SRPK1 FPR1 SOS2 TMEM50B ZNF674 POLR3E ATXN7L3B MGAM2 KBTBD7 ATOSB EIF4A2 ANKRD52 PPP1R16B MRPS5 RNF146 PPP3R1 CRYGS SF3A3 RSL1D1 RABL2A PHTF1 HACD3
Column: EMIDDT-26-E18715303375487_SD1.pdf-18-OIP5-AS1

Genes (40): BRD9 RELL1 MAPK3 ST6GALNAC3 RNF149 NR6A1 XPO1 TZMP1 FADD DHRS7B TRAF6 NDUFA2 TTC39C NSUN7 IGF1R IPO9 NFYC CPNE2 IP6K1 ZNF438 NCBP1 MRS2 BMX UBFD1 TMSB4X KRI1 TRAM1 MLLT3 PRR13 B3GNT5 CHMP7 MAN2A2 HMGN1 NAA15 RPSA NAE1 MTAP FAM111A ACIN1 RAD17
Column: EMIDDT-26-E18715303375487_SD1.pdf-19-SULT1B1

Genes (40): CARMIL2 SLCO3A1 CDK5RAP1 PIEZO1 ERF LIN7A RPL4 SRRM2 METTL25 TBC1D30 NAT10 RAB5C BANP TUBGCP4 ATXN1 CD84 CLEC1A UTP15 TBCD AHNAK LUC7L F11R RTL8B ADM MCM3AP RIT1 MRPL9 ARID5A SSH2 NKTR NUP210 TRMT1 ANO10 PHF10 MTO1 ALPK3 SPTAN1 GDE1 DTYMK CCDC28A
Column: EMIDDT-26-E18715303375487_SD1.pdf-20-EXT1

Genes (38): POLR3D CCDC71L CSE1L MYH3 SLFN5 C1QBP RNF145 IMP4 SLC45A4 TXNL4B SLFN13 CDC16 BKGD CNPY2 GCM1 MPHOSPH10 ANKS1A BICRAL MALT1 ZNF37A TMCC1 ILF2 DMAP1 TC2N AARSD1 CCDC17 MTX1 ARL3 HLA-DRA SIGLEC8 CDK19 SEPTIN9 RAB43 SSB COX11 CDH24 MRPS21 ZRANB2
Column: EMIDDT-26-E18715303375487_SD1.pdf-21-SNHG1

Genes (40): CCNL2 CUL1 RPS3 EIF3M CFAP97 OLFM2 HSP90AA1 SIRPD CD96 TNFAIP1 PAPSS2 CA4 NLRC5 SERTAD3 TSLIG3A TASL BCL3 MACIR ADH5 RBPJ MRPL35 HARS1 DDX24 DNAJC21 OSGEPL1 BTBD9 PABPC1 BLMH OPRL1 TNNI2 ABLIM1 TARM1 UBA2 SMAP2 RMI1 SLC51A HSD17B13 LANCL1 MAP1LC3B2 HNRNPH2
Column: EMIDDT-26-E18715303375487_SD1.pdf-22-UBE3A

Genes (40): STAT2 RCAN3 HAUS4 NCKAP1L SLC2A3 C15orf61 RPL10A ZCWPW1 RASGRP4 HNRNPU NR4A2 DDB1 PRKCZ ADCY4 PDCD2 IDO1 ARFGAP3 SRP68 FASTKD5 APMAP CARD11 ARG1 INMT BCL11B VPS13C ADGRG3 PPP3CA ZAP70 NEMF CSNK2A1 MYLIP HTATIP2 RRP1B NDUFB6 LOC124904411 ABAT ZBTB4 SRSF5 WDR75 HYCC2
Column: EMIDDT-26-E18715303375487_SD1.pdf-23-WDR47

Genes (43): ARID3A PRMT5 ELK4 BCCIP RPL19 URI1 POLD3 SLC11A1 RPL6 SLIT1 ZNF75A CD2AP RACK1 SUSD4 TBC1D4 SSH1 IL18 RABEPK EIF3H MLX PGM1 TXLNA RASA3 PLEKHO2 SMAD3 RPL8 EVI5 HEATR1 EAPP PXK SIGLEC9 SLC68A1 MARCHF5 SS18 DNM1L TP53I13 MAP9 RUBCNL PHF14 TCP11L2 MED18 TRPM6 NOP10
Column: EMIDDT-26-E18715303375487_SD1.pdf-24-IL6R

Genes (40): UBTD1 VAMP3 CNTNAP3B TARS3 EIF2B5 MRPS30 DUSP11 RPL27A RILPL2 FNBP4 C11orf21 GEMIN8 LDLRAP1 SLC19A1 CD28 LTB4R PLAGL1 ATXN2L FXYD7 ZNF146 COQ7 TESPA1 PTGS2 LPCAT3 ARMH2 CCDC152 HEBP2 UBE2C LILRA2 ZNF396 FAHD2A RAMAC MPC2 PRKACB IRF8 HSPA6 MRPS25 ZNF486 HTT POLR2J
Column: EMIDDT-26-E18715303375487_SD1.pdf-25-DLG1

Genes (43): STK3 SDAD1 IARS1 ACSL6 DROSHA TBKBP1 CLIC5 FARSB SPACA6 N4BP2L2 CUL4A AK1 DGCR8 DHX15 EXOSC8 DNAJC11 ACBD4 MRPL52 KHDRBS1 TRAF5 CD47 EARS2 DOK3 CEBPB WDR33 RBMXL1 PRMT7 CC2D2B ORM2 RBM25 BLTP2 CNPY4 MPZL3 GALK1 NT5DC4 SLC12A6 TMC6 GET1 KLHL2 CBX5 SH3PXD2A GAREM2 DNAJA3
Column: EMIDDT-26-E18715303375487_SD1.pdf-26-N6AMT1

Genes (36): METTL3 FRMD8 CWC25 ERMARD TMEM42 UBAP1 GATA3 RASSF2 NSUN6 DCAF7 TDP2 XRCC6 PLIN3 FLOT2 POMT1 CNOT11 ST3GAL5 DDX18 PCID2 DIDO1 COX6B2 LAMTOR5 RNF13 C1orf174 PNN MRPS27 CXCL6 NR2C1 NFAM1 IL1R2 USP14 SCLT1 ANAPC16 FAM177A1 STYXL1 GCN1
Column: EMIDDT-26-E18715303375487_SD1.pdf-27-FLYWCH1

Genes (40): TMEM123 UFSP2 ERCC3 RNF115 CENATAC MEFV MIX23 SLC25A42 EIF2B1 TMEM156 GK DTX3 SLC35A2 TMSB10 RGL4 TMEM263 CAMK4 KMT2A DTX2 MCCC2 DCAF5 GALNS RBP7 PLK2 KCNJ15 PPIF RABGEF1 PAN2 FKBP3 SSH3 RORC SEMA3C EMC1 SLC24A3 TMEM119 PPM1K DSC2 KCTD7 ATP5F1B FYRD1
Column: EMIDDT-26-E18715303375487_SD1.pdf-28-PLAUR

Genes (41): PROK2 SYN2 TAF1C PCNT EIF3F EXOSC9 MTERF3 PPP1R3E VNN2 ATP6V1H MMS19 SLC6A6 TUBB ARF5 GOLGA7 HSP90B1 GLA SEPTIN1 INSR CSDE1 RPS6 RNF130 ZNF133 P2RY13 TMEM91 CXCL5 RARA NOL11 PLK3 LEF1 BABAM2 CMPK1 NFE2L2 LMBRD1 MTRES1 CLC NAIF1 APEX1 RPL14 TAF15 SPOCK2
Column: EMIDDT-26-E18715303375487_SD1.pdf-29-TMED8

Genes (40): PRPF38A IMPDH1 NEDD8 RNF34 NUP205 DNAJB6 TOMM20 POLR2H PRRC2C ACVR1B STRN4 IFT38 FAR2 EIF5A SDF2 KCNE3 NELL2 IFNGR2 KIF1B GALNT12 BRD2 CRADD C5AR2 NLRC3 TG EXOSC10 RPL17 MTDH CD55 PABPN1 PEX26 SNAPC3 CPSF6 KATNB1 MXD3 APC MYBBP1A USP24 WDR86 PISD
Column: EMIDDT-26-E18715303375487_SD1.pdf-30-RPL5

Genes (42): IFRD1 FNIP1 KCNN4 PELO SEPTIN11 ANXA6 LRIF1 CNDP2 RPAP2 IKZF1 NCOA1 PABIR2 MSRA RPL7A ITGB7 BMI1 CNKSR2 PPIE RPGR KLF7 METRNL RNF213 PUS1 MARCHF9 ST3GAL2 ABCB8 BCL9L STK16 RPL11 RPS20 HADH PFKFB3 GLB1 USB1 GNAQ SAMTOR EXOSC2 RNF181 ZNF281 H3-3B PEBP1 CEP70
Column: EMIDDT-26-E18715303375487_SD1.pdf-31-LAS1L

Genes (38): MED30 CBLN3 NUP107 LYSMD1 TP53I11 GYG1 DENND5A PTTG2 AIG1 COX20 NAA25 ARHGEF1 GDPD3 ZNF350 MTERF4 WDFY3 NOXRED1 NAA80 COQ6 WWC3 HEATR5A TM6SF1 C10orf143 SNRNP200 HCAR3 ABCC2 DHTKD1 ANAPC4 GPHRB ANXA3 GPR108 IL10RB CFLAR ALPK1 CD74 CD247 YWHAQ HLA-DPA1
Column: EMIDDT-26-E18715303375487_SD1.pdf-32-NDUFB3

Genes (41): MPRIP CYLD MPZL1 OSTF1 PHC1 BUB3 GPER1 CLEC2D FRAT2 PTPRE YPEL5 FASTK RPS25 PLXNA3 ZFTA ZMAT5 ZNF32 ARHGAP30 CALR FAM110B CIITA TRIB2 IKZF3 LYRM7 RSAD1 VPS45 DCTN4 WDR43 TMEM184B UCKL1 CRNKL1 CYB5B TSC22D3 TBCC SCO1 RPL13 TOPORS MAN2C1 UBASH3B CDC42EP4 ANO9
Column: EMIDDT-26-E18715303375487_SD1.pdf-33-EEF2

Genes (38): SUGT1 GRAMD1A NLRC4 MESD CCT3 PATJ GPSM2 CS PHYKPL RALA SPIN3 NDUFA9 PYCARD RAB5B SNRPA1 CFAP45 TIPARP PRSS33 ADARB1 PDCD4 NBPF14 UHMK1 VPS8 TSPAN2 TAF1D KRR1 DYRK2 WDR36 OGFOD1 SREK1 NPTN GALT SEC24D RBM3 LPIN1 MPP7 RNASEH2B TSR1
Column: EMIDDT-26-E18715303375487_SD1.pdf-34-NCSTN

Genes (38): GIMAP5 MDH1 OSGEP TANC2 IMPA2 PHF19 ING5 JPT2 SLC35G5 CAMKK2 HUWE1 MINAR1 SDHB RNF207 MRPL33 ELP2 LTBP3 RPS8 NR1D2 ICAM1 GBP4 GPR107 EIF5 FBXO33 WIPI1 PLEKHM1 WDCP GARIN1A RPAIN CYBB MYO19 VTI1A C10orf105 DDX46 RAD51D ADAT2 PRPF3 URB1
Column: EMIDDT-26-E18715303375487_SD1.pdf-35-FBXO38

Genes (36): THOC1 MRPL44 RAB35 GPR183 CTBP1 HPCAL4 MTX3 SH2D4B UQCRC2 USP10 ARL8A TENT4A PDP2 VMP1 NARF MTOR TRIM32 FLNB SMNDC1 ANKRD40 ZNF239 MCEMP1 ZFP90 LZTS2 MRNIP SYMPK OLIG2 NOP14 NARS1 PDCD5 HSPH1 HNRNPF TMEM252 LONRF3 KPNA5 TWNK
Column: EMIDDT-26-E18715303375487_SD1.pdf-36-MCM7

Genes (41): SUMF2 ZNF248 PHF12 VSIR HLX SNX10 KAT2A ORMDL1 CRYZ FLT3 CHMP2A RAB32 LTBR HP1BP3 MYCBP PRDM15 FUT8 LMAN1 RRP15 ZC3H14 SECTM1 STAT5B GOLGA3 EEIG1 GPATCH4 B3GNT8 TMEM71 MBOAT1 CDH26 RPS18 NIT2 FCHO2 SETDB2 MAVS TRMU ITK NCOR1 RPL37 PIK3R1 ITGA4 SIRPA
Column: EMIDDT-26-E18715303375487_SD1.pdf-37-LCK

Genes (42): KANSL1L PHAF1 DDX5 UBE2Q2 DEGS1 SFXN5 STX16 RAB20 RASGRP1 TSHZ3 TP53 IL10RA SLC31A1 HDAC4 RBBP7 AIMP1 CKLF NOP53 ABHD15 PPP2R2A GRB10 MYCBP2 DOCK4 TMEM120A GLS APOBEC3D IL2RB NDUFAF1 ABLIM3 QRICH1 ZNF175 ALDH18A1 PAQR8 FMNL3 TCF12 RAB5IF SLC29A1 TUT1 ZNF74 NVL MDC1 DENND11
Column: EMIDDT-26-E18715303375487_SD1.pdf-38-MDFIC

Genes (40): CDK14 ATXN10 TIA1 CCDC50 ZNF783 GALNT14 ASB8 STPG4 WBP1L GLIS2 ILKAP SSR1 TLE4 MTHFS LMNB1 ATR MRPL32 EMG1 YWHAB TLR5 GPAT3 DDX51 OAZ2 RPS24 CDKN2B ARL15 NSD2 OGFOD3 ACSL5 CASS4 XPO5 LDOC1 DNAJB12 CD3G CAMP MNT SYNJ2BP BRAP WDR6 GOT2
Column: EMIDDT-26-E18715303375487_SD1.pdf-39-EIF3E

Genes (41): USP47 CFAP70 SETD6 FSTL4 PJVK SGMS1 PTBP1 NPEPPS ARIH2 PYGL CCNG1 BRIX1 ZNF510 MKNK1 H2BC6 PHAX RTF2 SLC38A1 NELFCD SCART1 H3-5 EIF3B CD3E TSPYL1 GNLY CELF1 HLTF EHMT2 NUP188 ZNF512B HNRNPAB ANKMY1 GTF2B FTH1 SERTAD1 IL17RA INO80 CLINT1 MTG1 SH2D1A MCTP2
Column: EMIDDT-26-E18715303375487_SD1.pdf-40-RUSF1

Genes (35): GAS7 F5 ACSL3 GSTK1 MCPH1 CYRIA ANKRD50 STAT4 C6orf47 PWWP3A ZNF697 PDPK1 SPOPL RPS16 WWP1 KDM2B DAP3 APOL6 RPL32 NLGN3 MAP3K15 TRIM39 LIAS ZNF787 MEGF9 METAP1D PIH1D1 GADD45A KLF8 YIPF3 RPS14 ST6GAL1 POR MAN1A1 PTTG1IP
Column: EMIDDT-26-E18715303375487_SD1.pdf-41-ZMYND11

Genes (38): RYBP EPM2AIP1 TBXAS1 MAP4K1 DCTD RFX5 CCNDBP1 SPOUT1 TTC3 PDE8A NSA2 SPTBN1 ING2 MBOAT7 NDFIP1 PARP6 PNISR AKAP1 ANKLE2 SLAMF1 MAPK1 SH2D3A ACE TET3 ICE2 TUBGCP5 STT3A PGAM5 PRMT2 PDXDC1 DDX55 CLTCL1 CPEB2 RARG HS1BP3 CIRBP LETMD1 UBQLN1
Column: EMIDDT-26-E18715303375487_SD1.pdf-42-RDH16

Genes (40): CSF2RA AGTPBP1 MAB21L3 SLC9D1 CD4 TOR1AIP2 NEU1 CCDC174 JUNB ZMIZ2 OSBPL11 ZNF701 NFATC3 SEC61A1 LIPN BCL10 TBC1D9B NUDT16 MMP25 BICD2 NIPAL3 ALOX5AP CASP4 ARNT2 SOCS3 DCAF13 ESF1 DRC8 NOD1 MED31 VPS52 NFATC2 ELP1 FAM209A MMADHC GCSAM CNKSR1 SLC35A5 RNF103 MOSPD2
Column: EMIDDT-26-E18715303375487_SD1.pdf-43-MYO15B

Genes (38): RNF122 FCRL3 ADGRE3 PRPF8 OGT PARP12 MAPK14 TXK GLG1 SYNJ1 CBLB NAXD SELP EPS15L1 TMUB2 ACTL6A IPMK C2CD2 FOXK1 BORCS8 GINM1 EXOSC7 F12 SUPV3L1 BMP6 NUP88 CD2 RHOG RUVBL1 FAM78A ATP6V0E1 RPS27A ZNF84 SEC24C SLFN11 ZMYND15 PXYLP1 LIG1
Column: EMIDDT-26-E18715303375487_SD1.pdf-44-RN7SKP16

Genes (40): ZBTB47 ACSL1 FAM114A1 CD40LG NMT2 FCMR THUMPD1 UTRN CDK10 CLNS1A ICOS HDAC1 NDC1 THEM4 NOLC1 DDX50 INAFM2 APBB1IP BRI3 QRSL1 NDUFB2 NSUN2 DGKE NMT1 SPRED2 ZNF813 MPST CPT2 FKBPL TLR2 RGS19 SRPRB FKBP1C ZMYM4 KLF16 ELP3 VCPKMT POLG2 MYO9A HMGCR
Column: EMIDDT-26-E18715303375487_SD1.pdf-45-RORA

Genes (36): MSI2 UMPS DLEU7 MTSS1 MCM3 UPF3A RNPS1 ASB2 MXD1 WDR4 GOLGA6L9 ANXA9 SOWAHD TASOR ZBTB25 RPS6KA1 CPEB3 ZC3H12D SBNO2 RRM1 ZNF222 CRTC3 CACNB1 GABPB2 TMEM169 CBR3 NFX1 RBM12 RBM8A UBE2F CD6 NAIP POGK CDC23 SFSWAP GBGT1
Column: EMIDDT-26-E18715303375487_SD1.pdf-46-HCG27

Genes (39): TM9SF3 COQ4 KIAA1191 AGO4 SORT1 TPM2 CD5 DMAC1 TEP1 PNPLA1 ADAM17 RIC8B ZNF121 ACTR5 MGP PTPRJ VRK3 DAPK2 ZMYM3 PLD1 IER5L AJAP1 RRM2B DDI2 ITPR3 CYP2J2 CUX1 ZNF76 ATP6V1E1 CEP95 IL21R CLN3 NAMPT GZMK NACA DDX42 SNRNP40 MPEG1 SMARCC2
Column: EMIDDT-26-E18715303375487_SD1.pdf-47-DRG2

Genes (39): GFOD2 ABCD2 PWP1 FGGY UBASH3A HIP1R CUEDC1 B4GALT1 SMARCA5 GLO1 TMEM127 ENTR1 INO80E KLLN RAD23B DNAJC10 RAB33B CHST7 SLC17A9 TRAF4 SUN2 GIMAP1 VAV3 TYROBP HK2 ATG14 C1R EPHX2 DAAM2 CAMK1D CHD1L CYTH2 PPP1R3F DERA HCFC1 LYRM1 SMCO4 FXN CDC42BPG
Column: EMIDDT-26-E18715303375487_SD1.pdf-48-MITD1

Genes (40): MTMR10 RAB9A OTUD7B ZNF287 CLDN10 NACC2 USPL1 PCM1 KLC2 AGTRAP CDHR3 METTL2A NMNAT2 ZNF562 SMYD2 RPN2 GNL2 MADD DNAL1 SH3GLB1 CLSTN1 TMEM139 RAB40C ZSWIM6 OSBPL6 LRRFIP2 TNFRSF8 PSME2 NBPF10 DCAF1 BRWD3 ZNF429 ELOVL4 ADGRL1 DHX37 ZNF549 RSPH14 ABCD4 ZNF30 PSIP1
Column: EMIDDT-26-E18715303375487_SD1.pdf-49-ARMC7

Genes (42): ZBTB49 DNHD1 OSGIN1 MTHFD1 LOC107987425 LILRB3 LOC102725035 CD3D WDR89 VSIG1 LOC122455342 UBALD2 LSM10 CTC1 LNPEP RPL23A PTCD2 SIT1 PTDSS1 KLHL42 GNPNAT1 SLC26A8 RBM23 BCL2A1 ALDH3A2 KRT23 TULP3 SUSD3 LSG1 CDR2 RPL22 SON ZNF26 LOC107987462 EXOC6 FBL RPS2 PSMB3 IRAK3 TNFAIP8 MRPL24 ARPC1B
Column: EMIDDT-26-E18715303375487_SD1.pdf-50-VASP

Genes (41): RUFY3 KPNA1 MAK16 BTN3A3 CDC42SE2 ISY1 PCED1A FNDC3B PGAP6 PIK3CG MICAL3 CYYR1 DNAJC5 VNN1 KARS1 LBH TMEM81 KLHL12 TMEM70 BCL2 TTC24 SLC2A11 TYW3 GIPR HAUS5 ARL14EP H2BC5 AMN1 MTF1 RPL18A MAP4K5 ARB2A SPTSSB ZNF337 CMTM7 RASGEF1A VIPAS39 CAMK2D DTNBP1 GCFC2 ZNF66
Column: EMIDDT-26-E18715303375487_SD1.pdf-51-DNAJC19

Genes (18): PTMA PYGL RNF149 IKZF1 RTN3 EEF2 SDCBP PABPC1 ETS1 IL7R TCF7 FLNA HSP90AB1 RGS2 AHNAK FPR1 CD3E HNRNPU
Column: EMIDDT-26-E18715303375487_SD1.pdf-53-Gene

Genes (22): S100A11 H3-3B NAMPT LOC124905743 CD55 FCGR2A ALPL VNN2 AQP9 MAPK14 SRRM2 SLC2A3 HSPA8 SLC11A1 FCGR3B OGT IRAK3 MMP25 MGAM RPL19 ACSL1 CD74
Column: EMIDDT-26-E18715303375487_SD1.pdf-54-SAMHD1

Genes (12): RPL3 NIBAN1 MXD1 BASP1 RPL4 RNF213 DDX5 PROK2 RPL13A EEF1A1 IFITM2 TLR2
Column: EMIDDT-26-E18715303375487_SD1.pdf-55-HNRNPH1

Paper: PMC13598744
